Paper: PMC6276090
Gene lists read by software from the paper's tables and supplementary files (Rummagene). Names were converted to human gene symbols, whatever the organism studied; row order is not kept.

Column: thnov08p5379.nxml--Name
Caption: Table **3**  Association of V-ATPase subunits and bone mass in GEFOSGene nameATP6V1AATPV1B1ATP6V1B2ATP6V1C1ATP6V1C2ATP6V1DATP6V1E1ATP6V1E2ATP6V1FATP6V1G1ATP6V1G2ATP6V1G3ATP6V1HATP6V0A1ATP6V0A2ATP6V0A4ATP6V0BATP6V0D1ATP6V0D2ATP6V0E1ATP6V0E2
Genes (14): ATP6V0A2, ATP6V0A4, ATP6V0D2, ATP6V0E2, ATP6V1B2, ATP6V1C2, ATP6V1E2, ATP6V1G2, ATP6V1G3, FUT1, GTF3A, JUN, PRB3, TCIRG1

Column: thnov08p5379.nxml--Isoform_s
Genes (15): ATP6AP2, ATP6V0A1, ATP6V0B, ATP6V0C, ATP6V0D1, ATP6V0E1, ATP6V1B1, ATP6V1C1, ATP6V1D, ATP6V1E1, ATP6V1F, ATP6V1G1, ATP6V1H, JUN, TCIRG1

Column: thnov08p5379.nxml--Gene_Name
Genes (23): ATP6V0A1, ATP6V0A2, ATP6V0A4, ATP6V0B, ATP6V0C, ATP6V0D1, ATP6V0D2, ATP6V0E1, ATP6V0E2, ATP6V1A, ATP6V1B1, ATP6V1B2, ATP6V1C1, ATP6V1C2, ATP6V1D, ATP6V1E1, ATP6V1E2, ATP6V1F, ATP6V1G1, ATP6V1G2, ATP6V1G3, ATP6V1H, TCIRG1

Column: thnov08p5379.nxml--FNK_P_value
Genes (20): ATP6V0A1, ATP6V0A2, ATP6V0A4, ATP6V0B, ATP6V0D1, ATP6V0D2, ATP6V0E1, ATP6V0E2, ATP6V1A, ATP6V1B2, ATP6V1C1, ATP6V1C2, ATP6V1D, ATP6V1E1, ATP6V1E2, ATP6V1F, ATP6V1G1, ATP6V1G2, ATP6V1G3, ATP6V1H
